Paper: PMC10878790
Source: Rummagene, which extracts columns of genes from supplementary tables. Genes are given as human symbols even where the study used another organism, and not in the table's order.

Column: mmc1.pdf-2-Target_gene
Genes (5): MIEN1 MMP9 SNAI1 SNAI2 ZEB1
